Paper: PMC9675104
Gene lists read by software from the paper's tables and supplementary files (Rummagene). Names were converted to human gene symbols, whatever the organism studied; row order is not kept.

Column: 12864_2022_Article_8992.nxml--Gene
Caption: related to brain and breast tumors. According to the significance of survival differences, Table **2**  CpG sites that correlate with both exon expression and survival outcomeCD302RP11-307N16.6ATP5J2-PTCD1RPL17-C18orf32SPATA13RFFLNPEPL1SERINC4TNXBALDH2RP11-644F5.10RP11-161M6.2CDK3
Genes (10): ALDH2, ATP5MF-PTCD1, CD302, CDK3, NPEPL1, RFFL, RPL17-C18orf32, SERINC4, SPATA13, TNXB

Column: 12864_2022_8992_MOESM1_ESM.xlsx-cpg-exon_correlation-Unnamed_2
Caption: type were stratified into a highly-expressed group and a lowly-expressed group by applying StepMiner [**1**]  Additional file 1. Multi-cancer CpG-exon correlations. This file contains 36,470 CpG-exon correlations across all the cancer types, for CpG-exon pairs that show significant correlations in more than one cancer type
Genes (1038): A1BG, ABCB6, ABHD14A, ABHD14A-ACY1, ABHD16A, ACAA2, ACKR2, ACY1, ADAM15, ADAP1, ADAT3, ADHFE1, ADM5, ADORA2A, AGT, AHRR, AIFM3, AJUBA, AK1, ALDH1A3, ALDH2, ALDH4A1, ALKBH6, AMACR, AMIGO3, AMOTL2, AMY2B, ANG, ANKDD1A, ANKHD1, ANKHD1-EIF4EBP3, ANKLE1, ANKRD23, ANKRD39, ANKUB1, APBB3, APOBEC3C, APOBEC3D, APOBEC3F, APOBEC3G, APOC4, APOLD1, ARAP1, ARF3, ARHGAP19, ARHGAP4, ARHGAP8, ARHGDIG, ARHGEF18, ARID4B, ARL6IP1, ARMCX5, ARPC1A, ARPC1B, ARPC4, ARPC4-TTLL3, AS3MT, ATF6B, ATF7, ATG9A, ATP5MF, ATP5MF-PTCD1, ATP5PO, ATP6V0C, ATRIP, ATXN1L, AXIN2, BACC1, BBS5, BCKDHA, BCL2L2, BCL2L2-PABPN1, BDKRB1, BDKRB2, BIVM, BIVM-ERCC5, BLOC1S1, BLOC1S6, BMERB1, BMI1, BORCS8-MEF2B, BRD9, BSCL2, BST1, BTG1, C11orf52, C16orf95, C18orf32, C19orf33, C1QTNF5, C1QTNF9, C1R, C1RL, C1orf226, C2, C20orf141, C22orf39, C2orf15, C2orf69, C7orf25, C8orf44-SGK3, C8orf58, C8orf82, C9, CAGE1, CALM2, CALML4, CAPN10, CAPN3, CAPS, CARD16, CASTOR1, CATSPERQ, CATSPERZ, CC2D2B, CCDC106, CCDC13, CCDC144A, CCDC146, CCDC169, CCDC169-SOHLH2, CCDC180, CCDC30, CCDC85A, CCL14, CCL15, CCL27, CCR6, CD302, CDK11A, CDK3, CDKL3, CDR2, CDRT4, CELF6, CENPS-CORT, CEP43, CERS1, CES3, CFAP251, CFAP410, CFAP92, CFB, CGB1, CGB7, CHD1L, CHD2, CHERP, CHFR, CHMP3, CHMP4A, CHRNA10, CHRNB1, CHST5, CHURC1, CHURC1-FNTB, CIMAP1B, CIT, CKLF, CKLF-CMTM1, CLCF1, CLDN12, CLDND2, CLMN, CMC4, CMTM1, CNPY2, CNTF, COA8, COG8, COMMD3, COMMD3-BMI1, COMT, COPB1, CORO1B, CORO7, CORO7-PAM16, COX14, COX16, COX17, COX19, COX6B2, COX8A, CPLX3, CPNE1, CPSF1, CPT1B, CPT1C, CPZ, CRAMP1, CRCP, CRHR1, CRIP1, CRIP3, CSNK1E, CSNK1G1, CTDNEP1, CTNND1, CTRL, CTSD, CTXN2, CUZD1, CYB5B, CYB5R5, CYP51A1, DAB1, DAB2, DAGLB, DBNDD2, DCST1, DCTN6, DDX19A, DDX19B, DDX39B, DDX47, DECR2, DIRAS1, DISC1, DMPK, DMWD, DNAAF3, DNAAF4, DNAJC14, DNAJC24, DNAJC4, DND1, DNHD1, DPY30, DRG1, DSE, DTD2, ECH1, EDARADD, EEF1AKMT2, EEF1AKMT3, EGFL8, EGLN2, EIF4A1, EIF4EBP3, EIF6, ELAC1, ELAVL3, ELFN2, ELL3, EMC3, ENTPD4, EPN3, EPOR, ERBB3, ERCC5, ERCC6, ERF, ESAM, ESR2, ESRP2, ETFB, EVI2B, EXOSC3, FAABTP, FAM209A, FAM228A, FAM228B, FAM24B, FAM25A, FAM47E, FAM47E-STBD1, FAM53B, FASTKD5, FBF1, FBXL19, FBXL6, FBXL8, FBXO10, FBXO16, FBXO17, FBXO31, FBXW10B, FDX2, FGF11, FGF2, FGFBP2, FIP1L1, FITM1, FKBP1B, FLCN, FLT3LG, FLVCR2, FMC1-LUC7L2, FNTA, FNTB, FPGT, FPGT-TNNI3K, FSBP, FUT4, FUT5, FXYD1, FXYD6, FXYD6-FXYD2, GALNT8, GARIN5B, GBP2, GBP7, GCOM1, GDF1, GEMIN7, GET4, GGT1, GJA9, GLCE, GLI4, GMPPB, GNB1L, GOPC, GOSR2, GP6, GPN1, GPR135, GPR35, GPR75, GPR75-ASB3, GPR78, GPRASP2, GPS2, GRIA2, GSPT1, GTF2A1L, GTF2H4, GTPBP10, H2BC18, HAPLN4, HARS1, HAUS3, HAUS4, HAVCR2, HBE1, HBG2, HDAC10, HEATR5A, HHATL, HIRA, HLA-DMA, HMSD, HNRNPA3, HNRNPUL2, HOMER3, HOMEZ, HOOK2, HOXA3, HOXB3, HOXB6, HOXC10, HOXC4, HOXC6, HOXD3, HOXD4, HSD11B1L, HSD17B13, HSF4, HSPB2, HSPE1, HSPE1-MOB4, HYAL2, HYPK, IFI30, IFITM10, IFRD1, IFT38, IFT80, IGF2, IGFALS, IGFLR1, IK, IL10RB, IL4I1, INMT, INO80C, INS-IGF2, IPO11, IPO4, IQCJ, IQCJ-SCHIP1, IRGQ, IRS4, IST1, ISY1, ISY1-RAB43, ITGAD, ITIH4, JAG2, JMJD7, JMJD7-PLA2G4B, KAT2A, KCNA6, KCNK4, KCNMB3, KCNRG, KCTD12, KCTD7, KDELR2, KHDC1, KHDC1L, KIAA0408, KIF2A, KLC1, KLHL23, KLK8, KLK9, KLRC4-KLRK1, KLRK1, KRABD1, KRABD2, KRT222, KRTCAP2, KSR1, KTI12, L3HYPDH, LAD1, LAT, LCAT, LCNL1, LEFTY1, LEPR, LEPROT, LEPROTL1, LGALS9, LILRA4, LILRA6, LILRB3, LIME1, LIN37, LMAN1L, LMF1, LMO7, LOXL2, LRCH4, LRFN1, LRG1, LRP1B, LRRC24, LRRC26, LRRC70, LRRD1, LSMEM1, LSP1, LTB4R, LTB4R2, LTC4S, LUC7L2, LVRN, LY75, LY75-CD302, LYRM9, LZTR1, MAGEA10, MAGI1, MAML1, MAPK12, MARK4, MAZ, MDP1, MED26, MED7, MEF2B, MEMO1, METTL2B, MFRP, MFSD2B, MGARP, MIA, MIA2, MICAL3, MICOS10, MICOS10-NBL1, MINDY4, MKNK1, MLIP, MLYCD, MMP24OS, MMRN2, MOB3C, MOB4, MON1B, MPV17L, MREG, MROH7, MRPL12, MRPL30, MRPL38, MRPL46, MRPL9, MRPS17, MRPS5, MRPS6, MS4A14, MS4A6E, MSANTD3-TMEFF1, MSH5, MTA1, MTAP, MTCL3, MTCP1, MTFP1, MTG1, MTHFS, MTNR1A, MUC1, MUC20, MUSTN1, MVB12A, MXD3, MYADML2, MYCBP, MYO18A, MYO5B, MYZAP, NAA10, NBL1, NDST2, NDUFA11, NDUFA13, NDUFA9, NDUFC1, NDUFC2, NDUFC2-KCTD14, NDUFS3, NEDD8, NEDD8-MDP1, NELFA, NEURL4, NFATC3, NFE2L2, NHLRC4, NIPSNAP2, NME1, NME1-NME2, NME2, NME4, NOS1AP, NOS2, NOX5, NPEPL1, NPIPA1, NRN1L, NRROS, NSRP1, NTF4, NUDT22, NUDT3, NUP62, NUP98, OARD1, OGFOD2, OMA1, OVCH2, OVOL2, P2RX5, PALM2AKAP2, PAM16, PARP6, PCBP2, PCDHA1, PCDHA10, PCDHA11, PCDHA12, PCDHA13, PCDHA2, PCDHA3, PCDHA4, PCDHA5, PCDHA6, PCDHA7, PCDHA8, PCDHA9, PCDHAC1, PCDHAC2, PCDHGA1, PCDHGA10, PCDHGA11, PCDHGA12, PCDHGA2, PCDHGA3, PCDHGA4, PCDHGA5, PCDHGA6, PCDHGA7, PCDHGA8, PCDHGA9, PCDHGB1, PCDHGB2, PCDHGB3, PCDHGB4, PCDHGB6, PCDHGB7, PCDHGC3, PCDHGC4, PCDHGC5, PCYT1A, PDCD2L, PDCD6, PDF, PDGFRA, PDIA2, PDIA5, PDXP, PECR, PEDS1, PEDS1-UBE2V1, PEG3, PET100, PEX26, PFKFB4, PFN2, PGAP2, PGBD3, PHLDB2, PHOSPHO2, PIGQ, PIGX, PIK3R2, PILRB, PIWIL4, PLA2G4B, PLCXD2, PLEKHO2, PLIN5, PLXNB3, PMF1, PMF1-BGLAP, PNPLA6, PNPLA8, POLN, POLR2J3, POLR2M, POPDC2, PPAN, PPAN-P2RY11, PPCS, PPHLN1, PPIL2, PPP1R14B, PPP1R37, PPP1R3E, PPP2CA, PPT2, PRAP1, PRG2, PRH1, PRMT1, PROM1, PRORP, PRR13, PRR22, PRR4, PRR5, PRR5-ARHGAP8, PRRT2, PRSS50, PRSS53, PSENEN, PSMA1, PSMA2, PSMA6, PSMB10, PSMD9, PTCD1, PTGDS, PTGES3L, PTGES3L-AARSD1, PTGR2, PTPMT1, PTPRA, PTPRCAP, PVRIG, PXMP2, PYCR1, R3HDM2, RAB11FIP4, RAB24, RAB3D, RAB3GAP2, RAB3IP, RAB4B, RAB5C, RABGEF1, RABGGTB, RABL6, RAD21, RAD21L1, RAD51D, RAD52, RAD54B, RALGAPA1, RASA4B, RAVER1, RBAK, RBAK-RBAKDN, RBBP8, RBFA, RBM12, RBM14-RBM4, RBM34, RBM4, RBM5, RBM6, RBM7, RCC1, RCE1, RDH13, RDH5, REPIN1, RFFL, RGL3, RGMA, RHNO1, RHOC, RIMBP2, RIPK3, RIPOR2, RNASE4, RNASEK, RNASET2, RNF103-CHMP3, RNF125, RNF138, RNFT1, ROS1, RPL17, RPL17-C18orf32, RPL23, RPL23A, RPL32, RPL36, RPL4, RPP21, RPS10, RPS10-NUDT3, RPS12, RPS15A, RPS2, RPS20, RPSA2, RSKR, RTBDN, RTEL1, RTF2, RTL10, RUBCN, RUBCNL, S100A13, S1PR3, SAA2, SAA2-SAA4, SAA4, SAP25, SAPCD1, SARM1, SARNP, SARS2, SAXO4, SCAMP4, SCHIP1, SCLY, SCNM1, SCO2, SCRIB, SDHAF2, SEC14L2, SEC16B, SEC22A, SEC31A, SENP3, SERF2, SERGEF, SERINC4, SERPINA4, SERPINA5, SERPINB8, SFI1, SFMBT1, SGK3, SH3BP1, SHANK1, SHB, SHPK, SIGLEC14, SIGLEC5, SIRPB1, SIRPD, SKOR1, SKP1, SLC12A1, SLC12A4, SLC25A10, SLC35E2B, SLC39A3, SLC43A3, SLC4A10, SLC5A3, SLCO1B1, SLIT1, SMAD4, SMARCE1, SMIM7, SNAPC1, SNPH, SNRPB, SNRPD3, SNRPN, SNTB2, SNURF, SNX5, SOHLH2, SPACDR, SPAG5, SPATA13, SPATA20, SPATA22, SPATS1, SPECC1L, SPIB, SPINT2, SPNS1, SPSB3, SQOR, SRA1, SRCAP, SRP19, SRPK3, SRRM5, SSR1, SSTR2, ST20-MTHFS, ST6GALNAC6, ST7, STAC3, STAG3, STARD10, STAU2, STIMATE, STIMATE-MUSTN1, STON1, STON1-GTF2A1L, STPG4, STX16, STXBP2, SULT1A3, SUN1, SYCE1L, SYCP2L, SYNCRIP, SYNE4, SYNJ2BP-COX16, SYS1, SYT17, SYT3, SYT7, TAF1D, TATDN2, TBC1D24, TBC1D26, TBC1D7, TBR1, TCP10L, TEDC1, TEN1, TEX22, TEX261, TEX35, TEX55, TF, TGIF2, TGIF2-RAB5IF, THAP5, THTPA, TICAM2, TIMM10B, TIPE2, TM6SF2, TM9SF1, TMED6, TMED7, TMED7-TICAM2, TMEFF1, TMEM141, TMEM151B, TMEM205, TMEM231, TMEM239, TMEM258, TMEM63C, TMEM91, TMOD4, TMX2, TNFRSF13B, TNFRSF6B, TNFSF12, TNFSF12-TNFSF13, TNFSF13, TNNI3, TNNI3K, TNNT2, TNXB, TOMM40L, TOMM5, TOP6BL, TREX1, TRIM13, TRIM16, TRIM34, TRIM39-RPP21, TRIM59, TRIM6-TRIM34, TRPV1, TRPV3, TRRAP, TSC22D4, TSFM, TTC4, TTLL3, TTLL5, TUBA8, TUFT1, TULP3, TUSC2, TVP23C, TVP23C-CDRT4, TXLNB, TXNDC12, TYMP, U2AF1L4, UBE2F, UBE2V1, UBE2W, UBOX5, UBR4, UBR7, UCHL3, UCN2, UGT1A1, UGT1A10, UGT1A3, UGT1A4, UGT1A5, UGT1A6, UGT1A7, UGT1A8, UGT1A9, UNC5CL, UPK1B, URGCP, URGCP-MRPS24, VAMP2, VARS2, VASH1, VKORC1, VMA12, VMAC, VPS16, VPS33A, VPS4A, VPS72, VSIG2, VSIG8, VTI1B, VTN, VXN, WDR45, WNT7B, YJEFN3, ZBED11, ZBED6, ZBTB8B, ZC3H11A, ZDHHC11, ZFP30, ZFP41, ZFP91, ZGLP1, ZGPAT, ZIM2, ZKSCAN7, ZNF17, ZNF19, ZNF197, ZNF20, ZNF23, ZNF286A, ZNF318, ZNF343, ZNF395, ZNF404, ZNF410, ZNF432, ZNF433, ZNF462, ZNF497, ZNF503, ZNF506, ZNF511, ZNF512, ZNF514, ZNF544, ZNF547, ZNF551, ZNF576, ZNF577, ZNF581, ZNF585A, ZNF585B, ZNF587B, ZNF605, ZNF607, ZNF625, ZNF626, ZNF649, ZNF653, ZNF655, ZNF660, ZNF662, ZNF670, ZNF695, ZNF705A, ZNF709, ZNF711, ZNF713, ZNF721, ZNF737, ZNF772, ZNF773, ZNF775, ZNF783, ZNF8, ZNF814, ZNF816, ZNF816-ZNF321P, ZNF836, ZNF841, ZNF878
